Paper: PMC7117911 (part 2 of 2)
Source: Rummagene, which extracts columns of genes from supplementary tables. Genes are given as human symbols even where the study used another organism, and not in the table's order.

Column: elife-52613-fig2-data1.xlsx-F2SD1-C_Phagocytes_358_mod-uniprot_id_human
Genes (263): COLEC11, MPDU1, LIMS1, EIF4EBP2, PIK3CB, RGR, RAB7A, FIG4, PEX12, UBE2L3, NAGK, USP5, ZDHHC17, PGAP2, PAQR3, CNIH1, HACL2, CRYZ, UGCG, MAP3K3, COL6A3, YME1L1, MRC1, LATS1, ANKRD52, LIMA1, WASF1, HPS4, SGPP1, WASHC4, CAPN9, SLC24A5, ACSL4, RBKS, NIT2, TMEM41A, RNF185, DGAT1, PLPP4, LIPE, DHDH, SESN1, SLC32A1, RREB1, FLNB, NOL4L, MROH2B, UBE2D3, ALDH9A1, TBC1D23, SLC8B1, CACYBP, PPP1R2, AASS, CTSA, LMAN2, ABHD4, THOP1, PRSS12, HMBS, HACD3, EIF5, SFTPA1, PHLDB2, ARCN1, KY, ACAA2, MICALL1, SPRED1, GLI3, NPR2, ACSS3, XIAP, AURKC, TYMP, RABGGTB, PRKAA2, RAB18, STXBP2, RNF7, IPPK, AGPS, CNP, PSME3, GYG2, RANBP2, PXMP4, ACY1, USP2, ESYT2, TMEM14C, NUMB, NDUFB2, MDGA1, AFMID, SYNGR1, ACSL5, POLG, SLC16A4, WDR1, SLC39A13, ELOVL4, ABHD13, TUBA1A, MYG1, HSPA8, NELL1, ABHD11, DHTKD1, SULT1C4, CYP3A4, KANK1, ACTN2, SLC52A3, KMO, PIK3R1, MAT2B, WDR13, RIDA, RGL1, IFI30, EXOC6B, PLA2G15, PRXL2B, COX4I2, PCSK1, DLG1, RGN, GGPS1, ACSBG2, MTAP, SCARB2, GAA, FGFRL1, MRPS18B, MTHFD1, OAT, EML1, PCDH1, MPDZ, AMDHD1, SLC31A1, EEF2K, PGLYRP3, CARHSP1, PI16, ATP5IF1, ALDH3B1, PLCG1, PYCR3, CAT, IDH1, GALK2, TPPP3, SYVN1, CLN3, ARHGAP24, ARHGEF10, DNASE2B, KDSR, AGXT2, WWP2, STARD7, WWP1, WASHC2A, KLHDC8A, CPT1A, ARL8B, RMDN2, SH3KBP1, GPC4, CAPN7, NR1I3, ADSS2, PRKG1, LIPA, TGFBI, MAP3K2, TSTD1, HSD17B12, CARNMT1, FNTA, EEF1B2, ANK1, HADH, CISD2, PREP, SFTPA2, RBCK1, SLC2A1, COLEC10, TMEM120B, D2HGDH, GRAP, LHX9, SMCR8, DHRS7B, SBSPON, MAP4K4, AP1M1, PHKG1, SHOC2, PIKFYVE, PGAP1, SLC26A5, SHANK3, ADD1, ME1, LACTB2, HAL, MARK2, TEP1, BCO2, HADHB, PPIA, UROC1, SLC23A2, CYLD, LRSAM1, ADHFE1, SOD1, HDAC11, TRAF6, ACADL, TSPO, TPK1, PPM1E, HMCN1, MELTF, ARFGEF2, SYNJ1, GRAMD1B, RUNX1, OMA1, CPOX, PRKAR1B, PITHD1, GRHPR, RNF31, STK24, PM20D2, AMACR, PLSCR1, STRA6, SPTBN1, ENPP4, SLC16A12, PTF1A, TEX2, COX11, DDHD2, HELZ2, GCSH, NID2, DST, CD180, EPB41L3, ALG11, CALB2, MFN1, TMPRSS15, CALM1, PSAP

Column: elife-52613-fig2-data1.xlsx-F2SD1-D_Phagocytes_59_low-uniprot_id_human
Genes (39): UBA52, GBE1, SLC39A14, TFPI, KLK13, EPPIN, CPA6, SLC22A6, CPA2, TIMM23, COX7C, APLP2, TENM2, ALDH18A1, OTC, CDA, TFPI2, ALDOC, MOGAT2, ABAT, FBP1, GNMT, NPL, GM2A, PIGK, AGPAT4, LIPF, HGD, BMP1, TSPAN3, NID2, CMBL, NPC2, TECR, ENOSF1, RPS29, ZDHHC24, ANK1, MEX3D

Column: elife-52613-supp3.xlsx-S3A_Intestinal_GO_categories-uniprot_id_human
Caption: then identified over-represented terms among intestine-enriched transcripts (Figure 6, Figure 6—source data 1A, and **Supplementary file 3**)  Intestinal transcripts in Gene Ontology categories.(S3A) Examples of intestine-enriched transcripts (LCM) annotated with digestive physiology-related GO Biological Process Terms. (S3B) Transcripts predicted to encode intestine-enriched solute carrier proteins (SLCs). (S3C) Transcripts predicted to encode intestine-enriched Rab GTPases. (S3D) Transcripts predicted to encode intestine-enriched tumor necrosis factor receptor associated factors (TRAFs). Single cell data from Plass et al. (2018) reprinted with permission from AAAS
Genes (62): CHL1, LAMC1, ATP6V0C, RAC1, AVIL, EPN1, PARD6B, AP3M1, SYNGR1, UGCG, CPTP, VPS11, PICALM, AP1M1, AP3S2, CDC42, RHOA, PGLYRP1, VPS33A, FTMT, ATG3, SVIL, LAMB1, LAMA1, MTOR, APOB, ATG7, AP5M1, PCDH1, EXOC6B, AP3D1, ATOX1, NID2, CPA2, MANBA, DHCR7, EXOC8, SYNGR2, GAA, EVL, LIPF, VPS18, NPC2, GYG2, STX1A, CERS1, VPS16, STXBP2, SORD, AP3B2, EXOC1, FTH1, RAC2, VAMP3, VPS39, LIN7B, LIPE, PGLYRP3, TOLLIP, EZR, FABP7, CFL1

Column: elife-52613-supp3.xlsx-S3B_Intestine-enriched_SLCs-uniprot_id_human
Genes (51): SLC37A2, SLC2A13, SLC44A2, SLC2A1, SLC32A1, SLC39A13, SLC38A7, SLC8A1, SLC12A9, SLC39A1, SLC26A5, SLC36A1, SLC47A1, SLCO1B3, SLC8B1, SLC2A4RG, SLC26A11, SLC23A2, SLC36A2, SLC22A6, SLC16A4, SLC25A11, SLC29A1, SLC6A1, SLC24A5, SLC16A12, SLC6A19, SLC30A3, SLC6A5, SLC25A20, SLC28A3, SLC13A3, SLC39A14, SLC16A9, SLC37A3, SLC9A1, SLC31A1, SLC35F6, SLC46A3, SLC30A1, SLC46A1, SLC47A2, SLC52A3, SLC11A2, SLC35C1, SLC17A5, SLC16A14, SLC10A2, SLC35B2, SLC5A1, SLC15A4

Column: elife-52613-supp3.xlsx-S3C_Intestine-enriched_Rabs-uniprot_id_human
Genes (22): RAB5A, RABEP1, RAB10, RAB9B, RAB4B, RAB24, RAB6B, RAB11A, RAB1A, RABGGTA, RAB7A, RAB32, RABGGTB, RAB11B, RAB5B, RAB29, RAB1B, RAB18, RAB6A, RAB14, RAB4A, RAB43

Column: elife-52613-supp3.xlsx-S3D_Intestine-enriched_TRAFs-uniprot_id_human
Genes (5): TRAF2, TRAF5, TRAF6, TRAF4, TRAF3

Column: elife-52613-supp1.xlsx-S1A_1844_Intestine-enriched-uniprot_id_human; elife-52613-supp1.xlsx-S1A_1844_Intestine-enriched-uniprot_id_human_1
Caption: bar in panel F. Detailed numerical data and gene ID information are available in **Supplementary file 1**  RNA-Seq and other data for 1,844 intestine-enriched transcripts.(S1A) Summary of RNA-Seq data and whole-animal in situ expression patterns for 1844 transcripts enriched in laser-captured planarian intestine, together with phagocyte expression, single-cell RNA-Seq data, best BLAST hits for human/mouse/zebrafish/fly/C. elegans, cloning primers, and transcript sequences. Single-cell data from Plass et al. (2018) reprinted with permission from AAAS. (S1B) Figure locations for transcript expression patterns shown in the manuscript
Genes (1093): BAK1, REEP6, ANK1, SLC39A1, ARAP2, ACTB, SERPINB13, CELA1, EEIG1, SYNJ1, ATP6V0A1, ARHGAP44, BARD1, TWNK, NELL1, DNM3, EPB41L2, SLC10A2, LZTR1, RNASET2, ABHD11, A1CF, ABCB1, EPG5, PRKX, ACSS3, TDO2, NCKAP1, ATP6AP2, GPC4, UPB1, BIRC2, CAT, SCP2, BEST2, DDO, CREB1, KYNU, MSN, CHN2, GMFB, SFT2D1, CBS, CYP2A6, SLC17A5, DPP7, TMX1, ACADS, SCAMP1, RAB43, CLN3, PEX3, SH3D19, SEMA4A, ABHD17A, ARHGAP24, AK3, STRA6, ARPP19, COL6A3, AHCY, SLC6A19, STXBP2, PRKAA2, CTSC, LRSAM1, SLC24A5, AMACR, GGT1, CRYZ, PHLDB2, AP3M1, CIB2, ARL8B, ENTPD1, VPS26C, PEPD, HSD17B4, IQSEC1, CHMP2B, PGGT1B, WASHC2A, VPS28, VAMP3, PHETA1, UBB, RAB14, WDFY3, VPS25, ORAI2, SPNS1, RBKS, DHTKD1, SHOC2, CERS1, SNX32, AGPAT3, EIF4EBP2, ISLR, MTHFD1, ATP6V0E2, MAP3K2, ESYT2, SNTB1, DGKB, SPTBN1, OSTF1, PKM, RAB24, SLC46A1, TUBA1A, PANK1, TSPO, PANK2, AGPS, VMP1, SDR16C5, SPART, RAB9B, PEX5, LMAN2, TRAF2, MTAP, DNAJC5B, CTNND2, TMPRSS11D, EEF2K, ALDH9A1, CCDC93, TMUB2, CYP2C18, SLC46A3, COMTD1, RNF31, NIT2, MAP3K13, PEX12, MEIS2, FIG4, COMMD5, CHP1, MED21, HAL, OSBPL6, NCEH1, ATXN1, AGPAT4, VPS11, TENT5D, NOG, PTF1A, CPOX, DYNC1H1, TFPI2, PSENEN, RER1, BEST3, PPT1, CHMP1A, PPAT, CALML5, PDP2, ABI2, CMBL, PIEZO2, MPC1, TMEM41A, APEH, SERINC3, ACSBG2, AKT3, ALDH8A1, CAPZB, CHMP6, NLGN4X, GAS2L1, GLUL, PTPMT1, CAPN7, AP3S2, GGACT, RAB5B, PDCD10, PTP4A3, CNTN2, SMAD4, TCAF2, SFTPA2, CTSF, CRAT, RAB5A, DPYD, CACYBP, SLC6A1, SNRK, MITF, SLC29A1, UBR2, WDR7, LDAH, MAN2B1, PHKG1, ATP6V0D1, IDH1, VPS26B, LAMP1, CTSS, CYP2A13, ZNF346, DNAH10, NEURL1B, PGD, MTOR, PYCR3, TMEM14C, GBE1, NUDT16, RAB10, ZDHHC16, ATP6V1F, PIK3CB, PSME3, CORO1C, FUCA2, MARK3, ANK3, PI16, CYB5D2, SCARB2, MAPK13, ATP1B2, CLN5, PLA2G6, KY, ATXN7L3, TSTD1, CD63, MGAT2, EML1, EHD4, HELZ, GGA1, LRMDA, USP5, MFN1, IFI30, CTNS, USP8, YTHDF2, STX1A, CAB39L, TTC7B, TRPM2, TPCN2, B3GALT1, ANK2, NDUFB2, NOTCH4, SBNO1, MGLL, AP1M1, FLNB, SLC9A1, EPN1, RAP2C, TMC5, EFR3B, DDR2, ZFYVE1, PPP6C, RAP1B, AASDHPPT, ANKRD52, SLC52A3, CYP2B6, RIPK4, CYP2U1, AASS, CYP3A4, CD109, RDH13, RAB1B, PLB1, ETFB, RALA, SHB, METTL27, STAMBPL1, PNP, EPB41L3, APOB, CASP7, TMEM245, BPNT1, SNX27, SETMAR, NUCB1, VPS18, SCUBE1, USP20, TNXB, WWP1, SLC66A1, STK24, ALOX12B, PISD, CYP2F1, WNK4, GALK2, ALG11, PI4K2A, SLC28A3, AP3B2, NAPB, DSTYK, KLF13, UBA1, WDFY2, PRELID1, RTN1, KICS2, SLC30A1, NKX2-2, RABEP1, ZDHHC17, MAP3K4, DNASE2, TPPP3, RADIL, STAM2, ATP11B, B3GNT5, EHD1, HDAC11, ATP6V1D, FAR1, RAC1, PCYT2, SYVN1, SORD, TECR, IDI1, CARNMT1, EIF4G1, SLC16A14, ACADVL, ABCG2, TEF, DHDH, KCNK1, RTN4, ELOVL4, SBSPON, PRSS12, LIPA, USP47, ZDHHC24, ZNF547, BMP1, CARMIL1, SLC39A13, EFHD1, ALDH1L2, KDM1B, USP3, CYP3A5, TYMP, PTPN4, GCLC, PAK6, GRN, TRAF5, PGAP2, CLCN3, SLC31A1, STARD10, TPD52, RREB1, ACAD10, PAK2, PLA2G15, DENND11, MACROH2A2, ADO, GCLM, NOTCH3, RHOT1, SCYL1, CFL1, MFSD12, MUC2, SLC5A1, HAAO, ABHD12, THOP1, RAPH1, HDLBP, TMPRSS15, MIB1, PEX13, RMDN1, EIF5, CPT1A, SLC36A2, DNAJC13, TSNAXIP1, MAT2A, SLC38A7, DHCR24, HACD3, SVIL, SNX3, HGD, RAB6A, RAB32, ZFP64, CARHSP1, PRKACB, JKAMP, GPAT4, UPP2, PPP1R2, OMA1, RIDA, WDR1, MANBA, NAGA, L3HYPDH, TMEM116, UROC1, B4GALT2, GRIN3A, CISD2, SESN1, MFSD8, AVIL, USP2, COMMD4, GCSH, D2HGDH, MOGAT2, PLEKHG6, GNMT, RGR, EEF1B2, CS, HADHA, PLS3, ARPC5L, PGRMC2, HGSNAT, PIGK, PTPRQ, NR1I3, PPP1R9B, STK32B, HPRT1, MICOS10, DOLK, UBE2L3, SLC12A9, RAB6B, COQ3, CMTM8, TXNDC17, ABCC2, LIPE, OCA2, OSTM1, ARHGAP26, ETFA, ATG12, NPR2, CYB5A, BACE1, TXNRD3, SLC11A2, VPS29, SLCO1B3, MROH2B, M6PR, MCOLN2, SLC8A1, SIX6, MEX3D, PLPP4, SUSD2, VAC14, MPDU1, TPRG1L, CPA6, LAMTOR4, RGS8, GAA, LHX9, ENOSF1, ZFP37, GRM3, NEDD9, AMDHD1, RAB18, TBC1D23, FLOT2, COLEC10, RHOA, ABCD4, FKBP15, SLC26A5, MDGA1, LAMC1, ARHGAP25, OPLAH, SNX2, HADH, CTSB, CTSL, ACSL5, COMMD10, HELZ2, LIMS1, GYG2, ARPC3, CHMP2A, HPS5, RALGPS1, PDE4D, RRAGD, ALDH7A1, PLPP1, SGK3, TRPM3, DNM2, HACD2, DDHD2, NDE1, CASP3, RBCK1, EGFR, RANBP2, RNF34, RUNX1, ATP6V0B, PPIA, FMNL3, UPRT, ATOX1, POR, MAPK8IP3, CDKL3, ADIPOR2, DDR1, PLCG1, EXOC6B, DOK3, C5orf22, ARHGAP35, STK4, MLST8, CTSV, AGXT2, COTL1, MAPKAPK3, PHYHD1, HSPA8, HIP1, GNAI1, LIPF, TOLLIP, PIK3R1, RAC2, SLC35C1, CD180, GLI3, SLC22A6, ATP6AP1, BNIP1, PCDH1, ADAM9, DENND3, CLINT1, POLG, PHACTR4, CTSA, PLSCR1, GLT1D1, ZNF281, GNAL, STARD7, TTN, BRK1, RHPN2, MAT2B, HPGDS, LYST, PIKFYVE, VPS35, ENPEP, FGFRL1, FBP1, SNX13, KDSR, CNIH1, WDR45B, TIMM23, NRXN1, ACY1, COX7C, PGLYRP3, WASHC4, ATP6V1H, PCYT1B, PCSK5, SGPP1, DNM1L, ARFGEF2, ARAP1, TSPAN31, MPPED1, A4GNT, ETNPPL, SIDT2, DGAT1, SOAT1, DNMBP, L2HGDH, ABAT, FLVCR2, NAGK, ABCD1, TBC1D13, ATG7, LRRC4B, LOXL2, DUSP6, LIN7B, ATRAID, PAK4, ALDH2, SLC32A1, FTH1, WDR44, GSS, PEDS1, EPPIN, COX4I2, GRAMD1B, SLC36A1, B3GALNT1, LGR6, ACTN2, SHANK3, HTT, SPRED1, UBA52, EPHX3, UBE2K, TRAF6, LPIN3, ALDH3B1, SEC14L4, SLC38A12, SSH1, CHMP1B, NAA60, BEST1, ARF1, PCBP3, SATL1, MELTF, SLC15A4, SLC16A4, SPTLC2, BLOC1S4, TLCD4, GNPTAB, USP37, PICALM, PIGG, MPC2, MAST4, MSRA, CALB2, PRKAR1B, ODC1, SRC, CLIC4, TBC1D10B, DDHD1, DOCK1, TIPE2, ABHD4, CORO1B, TMEM63C, RAB29, FHL3, PGS1, SOD1, MAOB, ACMSD, SGTB, APBA1, COMMD7, CMA1, UBE2D3, CPTP, ATL1, NEK4, SLC30A3, ACSL4, SNX30, BCAP31, MAP3K5, ADD3, CHDH, ATG3, CDK16, OSBPL2, ATP6V1B2, PPP2R2A, SQSTM1, ABCC3, SLC2A1, TRAF4, ACAA2, B3GALT5, CAPN9, TPCN1, GPX4, AP3D1, ACP5, PPP2R2D, BSCL2, MAP2K6, MAP2K3, RPS12, ADHFE1, LPCAT1, WASHC3, SYNGR1, ZFYVE21, HACL2, DBI, TEX2, GSTM4, SNF8, ABHD3, MTCH1, TRPM5, MAP3K6, GM2A, ZBED11, CAPZA2, WDR13, ZFAND5, ARHGAP20, GALC, ACP2, RAB11A, WASHC5, RABGGTA, ABHD13, FH, PAK1, TMEM120B, SLC47A1, CHMP5, ENPP4, HSP90AA1, TRAF3, VPS35L, SLC25A20, ZDHHC5, SLC16A12, USP46, PM20D2, PSAP, ATP6V1A, CLSTN1, VPS33A, TWF1, LAMA1, PTPN2, MORN4, TSPAN3, WASF1, SCCPDH, OPCML, RNF7, ARHGAP8, TENT5A, OTC, ATP6V1G2, MYO1E, KLHDC8A, EXOC1, GLMP, PLD3, WWP2, SAT2, CBR4, COLEC11, CYP20A1, SLC23A2, ROCK1, ACOX3, TMEM106A, RUFY1, GDI2, SPG11, PGGHG, INPP4B, MTHFS, RAB11B, SFTPA1, PCSK1, MCPH1, TEP1, PFKFB1, VPS39, AGMO, CLCN7, PARD6B, TM2D1, ATP6V0C, MAN1B1, ATP6V1C1, FGD4, NPL, SLC13A3, ASAH2, BCO2, DST, MAP3K3, ZNFX1, PLCL2, DNM1, RAB1A, GATA4, PRKG1, FPGS, DHCR7, XIAP, CELSR1, SLC39A14, PGAP1, LHX1, CNFN, TPK1, TBCK, MUSK, ADSS2, SLC16A9, NFAT5, PRKAG3, HMCN1, MPDZ, NPC2, KMO, TBCA, SLC35F6, SH3KBP1, PRXL2B, PLBD2, IPPK, NUMB, PRR5L, RPS6KB1, AURKC, DUSP10, SLC2A13, MAP4K4, DRC9, NPTN, ME1, ACSS1, RAB7A, NOL4L, MRC1, CNP, RABGGTB, VPS16, DOP1A, PRUNE1, EVL, GALNT10, ADD1, INHBE, MFN2, GNPTG, SRD5A1, TFPI, DIAPH2, ATP6V1E1, ENTPD4, CHL1, PIK3C2B, OVOL1, PREP, SMPDL3B, CNTNAP2, FNTA, COX11, PIP4P2, SYNGR2, PPP4R1, PGLYRP1, NUP133, WTIP, USP4, MFSD11, PPM1E, COQ9, PRCP, CYLD, HADHB, PAQR3, TPTE2, EZR, ATG9A, GRTP1, CD163, SLC6A5, ARCN1, RNF123, DLG5, RALGAPA2, DAO, STK26, RBMS1, TENM2, DAD1, HMBS, TOM1L2, TP53BP2, WDR41, HSD17B14, DUSP22, YME1L1, RAB4B, CYRIB, GGPS1, TJP1, SLC47A2, CSK, GCDH, OSBP2, CPA4, DDX3Y, EIF4E, SLC44A2, HTR2A, HSD17B12, CNNM2, UBC, STARD3, PXMP4, NRXN3, WDR59, KLK13, SPG21, GLOD4, RRAGA, ADA, ARB2A, NOP10, MARK2, SLC25A11, PRKAR2B, GLIPR2, AFMID, CALCR, LRRK2, ZFYVE26, ARPC1A, ITPKB, CCDC22, CAPN5, MGRN1, AP5M1, FTMT, MPP2, UBQLN1, SLC37A3, STK25, APMAP, APLP2, ACADL, DLG1, FBXL2, ARHGEF10, AAK1, CALM1, SLC2A4RG, CDA, CSTA, RMDN2, DTNBP1, SLC37A2, NAGS, SMCR8, SULT1C4, EXOC8, SOS2, PXK, NID2, RIPOR1, HNF4G, HEXB, VPS33B, LAMTOR2, HPS4, MYG1, RGL1, OAT, GPR137B, GRAP, INPP5F, GSTO1, ALDOC, ATP5IF1, ZMYM1, CPA2, ELMO2, CTSD, MBOAT2, CYP46A1, DNASE2B, ACTR2, TRAPPC9, ATP7A, RNF185, PLIN5, RAB4A, LIMA1, SLC26A11, SNX33, GALNT1, ABCC1, IST1, MICALL1, MTRR, COMMD2, ALDH18A1, MON1A, APRT, VAPA, PSMC3, RGN, SLC8B1, OXR1, GRHPR, PPP2R1A, CDC42, ARL6IP1, MTTP, SRR, MGAM, PDCD6IP, TBCEL, PITHD1, LACTB2, LIMK1, RPS29, UGCG, ASMTL, PLEKHF2, CYP2J2, SLC35B2, MRPS18B, SYP, NIT1, TGFBI, CLN8, ELF3, ACVR2A, SEC24B, APAF1, LAMB1, XPNPEP3, DHRS7B, UVRAG, COG7, BLOC1S1, MAPRE1, PHKB, GLB1, FABP7, HUNK, BDH1, RIN2, LATS1, KANK1, TSPAN6

Column: elife-52613-supp1.xlsx-S1B_Figure_Locations-uniprot_Human_best_hit
Genes (122): GATA4, CD63, ASAH2, SLC6A19, RGL1, APMAP, ANK1, ZNF281, PLEKHF2, DNASE2, CTSV, PGLYRP1, ADA, ALDH8A1, CYP2F1, ATP6AP2, PITHD1, ZFP64, PSAP, MUC5B, SLC8A1, TNXB, HPGDS, INHBE, UPP2, NOTCH3, ABI2, KLK13, GRN, HAL, BAK1, CAT, CIB2, MED21, PLB1, SIX6, CPA2, CSTA, CFL1, TDO2, MGLL, GM2A, PI16, CYP2B6, ZFP37, RHOA, LHX9, NOTCH4, FABP7, ZNF346, TNNI3, ATP6V1G2, CBS, COLEC11, ATOX1, CTSB, ALDH1L2, ELF3, NFAT5, TMC5, SLC5A1, RREB1, SLC22A6, TMPRSS15, HNF4G, SLC47A1, CNFN, MITF, NPC2, ROCK1, GGT1, LHX1, BMP1, PTF1A, MUC2, NKX2-2, SGK3, COL6A3, MEIS2, LIMS1, MOGAT2, PGLYRP3, CALM1, CTSC, CHDH, CPA6, FHL3, WASHC2A, TFPI, ZFAND5, LIPF, MCOLN2, UROC1, SERPINB13, SLC10A2, LIPE, GAA, OVOL1, LIPA, CYP2U1, ZMYM1, CTSL, EPPIN, CREB1, CYP3A4, SCAMP1, MFN1, MBOAT2, KLF13, PLIN5, APLP2, CYP2A6, HELZ2, RAB10, SFTPA1, NID2, APOB, PCSK1, GLI3, SULT1C4, COLEC10, SBNO1

Column: elife-52613-supp5.xlsx-S5A_Medial_transcripts-uniprot_id_human
Caption: of 16 of the most medial and 8 of the most lateral goblet-enriched transcripts (**Supplementary file 5A-B**)  RNA interference results for intestine-enriched transcription factors and mediolaterally enriched transcripts.(S5A) RNAi results for medially enriched transcripts. (S5B) RNAi results for laterally enriched transcripts. (S5C) RNAi results for transcription factors
Genes (8): KLK13, LIPF, NPC2, GM2A, CPA2, PGLYRP3, BMP1, PI16

Column: elife-52613-supp5.xlsx-S5B_Lateral_transcripts-uniprot_id_human
Genes (6): COL6A3, TFPI, CPA6, NID2, EPPIN, APLP2

Column: elife-52613-supp5.xlsx-S5C_Transcription_factors-uniprot_id_human
Genes (21): RREB1, LHX9, MED21, HNF4G, GATA4, HELZ2, ELF3, PTF1A, NFAT5, NKX2-2, SIX6, ZFP64, ZNF281, ZFP37, GLI3, OVOL1, MITF, LHX1, KLF13, CREB1, MEIS2

Column: elife-52613-supp4.xlsx-HPA_enrichment_examples-ensg_id; elife-52613-supp4.xlsx-HPA_enrichment_examples-display_name
Caption: expresses numerous homologs of transcripts that are enriched in human GI tissues (Figure 7A–E, **Supplementary file 4**)  Intestinal transcripts with human homologs enriched in digestive tissues.Examples of intestine-enriched transcripts (LCM) with human RBH homologs enriched in human digestive tissues at the transcript level (Uhlén et al., 2015). Transcript entries include LCM RNA-Seq data, together with WISH patterns, phagocyte expression, and single-cell RNA-Seq data. Single-cell data from Plass et al. (2018) reprinted with permission from AAAS
Genes (16): PLB1, MOGAT2, HNF4G, UROC1, MTTP, SLC10A2, DGAT1, SULT1C4, UPP2, CYP3A4, FBP1, TDO2, SLC5A9, CYP2J2, ABCC2, GGT1
